Paper: PMC11155053
Source: Rummagene, which extracts columns of genes from supplementary tables. Genes are given as human symbols even where the study used another organism, and not in the table's order.

Column: 13148_2024_1684_MOESM1_ESM.xlsx-Suppl3-GA-sig-Mapped_Gene
Genes (1554): IRF7 EAF1 PGLYRP2 CYP2U1 TCF21 RAB6B TGFB2 ARAP3 LOC728743 TTF1 SLC44A3 C1orf115 EXOSC7 EIF2AK2 FAM131A MTMR11 ARMC9 KCNAB2 VKORC1L1 CTBP2 NLRP1 TGFBR2 R3HDM4 SLC50A1 GAPVD1 HSF4 PIEZO1 HDAC11 STRA6 USB1 FAAP20 RPTOR PRR15L SPPL2B HELZ TMEM145 ESR2 OTOF SYDE2 ACOT11 SLC11A1 GATA3 SRGAP2 MAD1L1 APOBEC3A RFTN2 FABP7 FBLN1 TRPV2 ZNRF1 DNAJC15 CFDP1 MSI2 DNMT3A ACBD4 KCTD5 ARHGAP22 EHF COTL1 ANKS1A GPC5 TNK2 POLR1B NPFFR2 PRICKLE1 RBM20 SLC7A8 EVI5 HDAC9 BTBD19 ADGRA2 RASGEF1A SERAC1 TNRC18 POU5F1 BANK1 ROR2 CD38 IL1A EXPH5 NACAD MCF2L2 USP30 FBXL18 CHD3 VDAC1 ARHGAP18 AKAP12 GPR156 CREB5 PPP1R10 MTSS1 CD3D ACOXL CAMK2A PLAGL1 AGO2 CPNE2 THSD7A UCN BIK CPM RORC PRG2 C1S SNX8 STK24 TRIM47 TMEM63A NRN1 TGFBRAP1 DLGAP4 FBXL17 KIF5C TSKU HOXA4 B3GALT2 ATP11A GP9 PEA15 NTNG1 JCAD FBLN7 DUOX1 TUBB NPBWR2 NSMCE1 DIPK1B GLIPR1L1 ADAMTS15 C1orf174 GJB3 B4GALNT1 ADAM15 DLG4 DCAKD ANXA7 VAV2 OTOP3 ERICH5 CSRP1 CTSB FOXP1 FERMT1 ZC3H12D PRPH2 SLC25A25 PFN3 CBFA2T3 DNAJB12 DRP2 STAC2 ESM1 KLHL31 NHERF2 PROKR1 JAZF1 GNAO1 DNHD1 IRAK1BP1 ARID1A PPP2R5B MUC4 KIF9 SPATA13 GSE1 CD82 SCAPER CFAP45 TAC3 TDRP NGFR SCNM1 RIMS3 CHN2 ISG20 GRAMD2B FGGY NT5C2 DLEU7 RPL22 PARD3 CELF3 TBC1D14 PYCR2 GPR135 ADGRL1 BRI3 TUBB1 SLC37A3 CD164L2 EPHB3 ADCY6 BTG2 DOCK6 ARMH4 RASGRP1 CDKN2C PMP22 PTMS SYNE2 HOOK1 MICA ATP6V0A1 CRHBP PEPD OTULIN CCDC178 PDLIM4 CAMSAP1 LRCH1 HLA-G TLDC2 WFIKKN2 CD109 NT5C1A BEST1 SCOC SPNS1 CORIN ARL3 GPD1 SOBP GUCA2A HCN3 ORAI2 KIF1B RPL3 AFF1 CHRNE ZFR FRMD4A ARHGEF2 HOXB4 DOK2 CCDC88C CLPB F2RL1 NUDT1 MEOX1 NHERF1 TEX19 ACTRT2 EFNA2 B4GALT4 LAG3 MPP1 INPP4B GCFC2 TRAP1 FNDC7 CALHM5 PSMB8 ABTB2 LITAF BOC MAN1A1 OBSCN SLC16A2 TNIP1 PRTN3 AMPD2 CHST13 AGAP3 TNS1 GRB14 FOXK1 REST CLIP1 ARHGAP9 P2RY2 ZDHHC1 ABHD3 ADCY7 HLCS SEL1L3 GRAMD2A EVX1 PRPH GLI3 SHISA9 SYNJ2 SEMA5B GJD4 H3C6 LCK KRT80 ZNF710 FGF20 PTPRG FXYD2 KDM2B NOS3 ABHD14B ITPR1 FHIP1A LRP2 EPOP EOMES ELF5 BTBD17 SLC15A2 SRRM3 ABCG1 LPCAT1 PHF21A HMGCS2 ARAP1 SLC12A6 VPS13D GPR176 MEPCE DLG5 ANKRD55 FHIP2A LRSAM1 GEM CLDN5 LDLRAP1 CNP LRFN1 AKT1 FOXD2 SLC35D1 TMEM119 UBAC2 PRKCA ATOH8 PITPNC1 ADGRG7 MEIS1 WNT5B C1QTNF1 RPH3AL NR5A2 ZNF827 CLN8 VENTX COBL KIF3C C20orf141 HLA-DOA GPC2 CDK2AP1 DPYS RRAS KRT18 RNF112 MAP4K1 SCN9A S100A11 MYLK ZNF862 TMC8 P2RX7 NOX3 OXR1 NOTCH1 FMNL1 EVA1C ZBTB16 RNF44 HLA-DMB TECPR1 AIP CEMIP2 TTLL11 MCF2L CPNE6 NEDD1 COLEC12 POU2F2 SVBP FOXJ1 MROH7 CCDC92 RAD51B IRAK2 PACS2 MLLT3 AHNAK SLIT3 TRIM59 PLPPR2 DIXDC1 TTLL8 PRDM16 C11orf16 DEDD2 FNDC4 BSPRY CDC50A MLPH GABBR1 GLI2 CYRIA PGLS PRELP HOXD3 IGFBPL1 SLAMF1 SPOCD1 H1-0 AHRR ZCCHC14 MATN2 PLBD1 ARPP21 CES3 CHD5 DDB2 FYN TTN VIT FGF6 CLEC14A LARGE2 IRF8 ARHGEF3 VWF PLD3 WNT3 WIF1 ALK TRIM15 IRF6 ARF6 PTGDS PNMA1 ITGB1 ZNF689 ORAI3 FGF11 OXT SH2D2A TRPM6 KLHL3 GALNT18 PTDSS2 SIAH1 CDK6 SBNO2 SSBP4 RCC2 ANGPT4 MYO1C PYGM LDLRAD3 LRP4 TAFA2 GPRC5C CCN1 RXRA SCIMP TSEN54 SND1 ARHGEF12 C21orf58 PTPRF B3GAT2 PRAG1 SPTBN5 SPRYD3 RASL11B PODNL1 SLCO4A1 BICRA ANK1 NCOR2 NELFB CMIP TIGD3 C19orf12 SYNPO POFUT2 DKK3 TUBA4A ARL15 PPM1M ZNF609 RAD50 TREX1 LVRN PLEC CCR10 LRRK1 GSDME TNN SINHCAF TOM1L1 CACNA1B TYMP PDZD4 APOF ANO9 FAM124A IRX5 DACT3 GTF2B VRTN PLLP EPN2 CRIM1 GNAI2 N4BP2L1 APBA2 PLEKHB1 ALDH3B1 DRAXIN TBC1D4 SCN2B IFFO2 SLC35H1 CPA1 FAM219A NAA60 C1RL ECT2L STBD1 CD247 SLC1A7 COL13A1 RAD21 IL20 CDC14B SLC4A5 TIPE1 OR51E2 EFS FOSL1 DLEC1 FCN2 PTH1R CDH1 TNFSF4 ZYX MMRN2 ZNF839 REM2 TRIM55 PAGR1 GRHL2 CPLANE2 DUSP5 FAT3 JAG1 PCGF3 AKNAD1 DCTN2 PIGY FKBP5 SNED1 RAB15 CABCOCO1 ARHGAP26 CRB2 EXTL1 ZNF335 ETS1 SLC2A9 IKZF2 ABCG4 RUNX2 NAV1 TLR3 CCNI2 GPC4 KLF5 CILP DNASE1L3 KDM6A ZNF879 RNF182 ZBTB47 HYAL2 ZNF319 PLCD1 PAPLN XPO7 CELSR3 WNT10A TGM2 STK10 DVL3 GIMAP1 MYO18A STAMBPL1 USP5 GNG7 DOCK10 RCAN2 CALD1 CSRNP1 EPS8L3 BCL7A ZC2HC1C TVP23A SBF1 KCNH3 MTCL2 CLK1 TMEM71 CFAP251 DMKN JAKMIP1 ZHX2 ILDR1 TLR9 DCAF12 NXPH3 MUC1 ETV6 CHAMP1 FLT4 C1orf21 TMEM181 BAHCC1 CCND3 FABP6 INPP5D CUEDC1 NRG2 EEF1D SELENON TMEM25 EIF3F PALLD CHRM2 GRK2 DNAJC17 NTN5 LTB4R MRTFB PPP1R1B NOL10 GNPNAT1 SLC8A1 BNIP3 ULK2 ART4 LPAR3 CEP43 LCN2 PLD2 TG DCHS1 NTNG2 FAM81B GJA8 CD81 NMNAT2 CSNK1E CCDC28B PRDM8 NPDC1 PPT2 MAD2L2 FBH1 ZZEF1 CFAP90 RPS6KB2 TSPAN4 IFITM1 MC4R MKNK2 PPP2R2B SNX29 GLRX5 LMNA SRRT GARIN5B LY6G5C ZFP42 CHST11 MGAT5B KMT5B EBF4 TMEM176B HOXC4 SYT8 CFAP299 RNF144B LHFPL2 ZMIZ2 SCMH1 PRSS36 NAV2 PHLDB1 AGAP2 CAVIN2 RTN4RL1 FAM124B HECA TTC1 NODAL RASGRF2 ZC3H3 CPSF4L SSBP3 CARD11 CD5 PITX2 ZNF575 CCDC80 TBX2 INPP5A TCP11L1 CALCA ARAP2 ZBTB7B SLC4A3 OAS2 JAK3 KCP CASP10 ADGRV1 PDE9A RNF39 SPINT1 CAPZB WNT7B NRXN2 LIX1L ZNF274 EPX PCP4 ARPP19 CRYBA2 ELFN1 MAGI1 ATXN10 DUSP29 SGIP1 TRIP10 TNNI2 GPRIN2 PDX1 LNX1 CCR4 CERS4 RRBP1 THY1 HELZ2 FGF2 OR6M1 WBP2NL TOM1 SPNS2 ANTXR2 SERINC5 CSF2 RGMA KIAA1549L MYL4 PRX TBC1D22A CSHL1 AUNIP NHSL1 SLC60A1 TIPARP ALCAM PROM1 DLGAP2 STAR YPEL3 PIK3IP1 EHD1 CPE ADAMTSL5 PRRT4 CCDC97 ATG4D B3GALT4 BAIAP2 CARNS1 IFT140 CLU IL6R IL17REL CSRNP3 EIF4E VAX2 USP43 TRIM9 SYBU ZBP1 SKI SPATA33 DEXI RALGAPA1 THRA EGLN2 PTPRN2 IL1RN ARID4B DGKA RCOR2 PSMC5 PBK HIVEP3 SSTR1 FLT3 ERAP1 OTX2 N4BP3 ASIC3 YTHDC1 KEL PCP4L1 MVB12B CHD2 KCNA6 TEF SCAI XYLT1 PFKFB3 ITGB2 IQSEC1 OGFR H1-1 EPHX1 MGLL PLEKHG7 MAPKAP1 PARS2 ABCC1 MBP ERBB2 CFAP91 TLX3 CGREF1 LMO4 FECH GJD3 IL10RB UBE2C CMYA5 CACNA1G CRYGN MUC2 SCD5 MARK2 STPG1 LRRC2 PLEKHF2 BEAN1 RAB3B CYBC1 DR1 GDNF RUNX3 ZFP91 ARID3B OTP NTM TGFBR3 SNX20 DGLUCY FBP1 DAB2IP BCL11B URGCP PIP5K1C FOXP2 LIMS2 CAMSAP2 FLNB CORO1A ST3GAL1 SERTAD2 SLCO3A1 ARHGEF1 NKAIN2 SLC25A23 PCGF6 METRNL ZBTB20 FEZ1 IPO13 TREX2 ZNF83 LRRN4 NFIC NPHP1 GEMIN7 ADORA2A ARHGEF15 ZFPM1 TP53BP1 BCL3 EML4 DSCAML1 TNIK RASD2 MAP6D1 HNF1B MYO5C ARHGAP23 APCDD1 ITPKB RIPOR3 CREB3L1 SARDH FAM131B TCF3 TMEM214 IGDCC3 P4HA2 MDFIC BLCAP ZNF536 TMIE CCHCR1 FRAS1 MIB2 HMHB1 OLFML2A NPLOC4 KRT2 SSTR3 MPP2 POU2AF3 ZAP70 CHLSN ST3GAL6 LGALS3BP CARS2 NCK2 FAM53C CARD10 CCDC102A DNAH10 RAB27A CACNA1C WLS MYO9B ARID3C PDE11A ADAMTS16 LY6E ZC3H12A PHF11 NPM2 DHCR24 CORO2B DMTN PBX1 MCOLN3 BCL2 GSN MFAP4 FAM89B VMP1 MAP3K7CL C11orf68 SPARC SLC41A1 HOXA10 RGL1 PPP1CA FCHO1 MEDAG DDX17 GTF2IRD1 PAIP1 PLXNA1 CCL22 TRAF5 TRIM14 GPR68 ROGDI CIROZ SLC17A4 LFNG GPR150 PDZRN4 PPP1CC NOCT CALY ZNF687 TRIM2 ZFHX3 FBXL22 NFATC1 KDM4B SP6 DPF1 SPG7 FBLN2 DHX30 TOMM34 CCIN KLHDC4 SDC3 ZNF19 APLP2 FLOT2 NTN3 PRKCZ CNRIP1 FBN1 SPAG6 TLL2 PPP1R18 PRR4 SCN4B ESR1 GDF7 SSUH2 TMEM140 DUOX2 GLIS3 ZMIZ1 ESRRG IL23A SBK2 TMEM190 CACNB4 SMAD6 PIEZO2 HELB PLXNB1 ERG NHSL3 RNF114 ANKRD37 PIK3R2 RIPOR1 CHRNA5 NEURL1 OLFML2B ABHD17C ERBB3 PSKH2 B4GALT1 TMEM51 GRHL3 TLE6 CDC42SE1 POR LDLRAD4 IGF2BP1 PHACTR1 HNRNPF CLDN2 IL21R EPHB2 ALPK3 RPS6KC1 SCFD1 EXOC3L1 EMP1 HNRNPUL1 TDRD1 TEKT2 RAP1GAP2 ACTN3 SLC25A45 USP44 AMZ1 HIGD1A ELANE HTT FHL2 USP22 AGAP1 PLA2G3 IGDCC4 SLC23A1 POMC ATP2B4 SPTBN2 LMNB2 ABTB3 PKP2 CDC42EP2 PRR35 FGFR3 MDGA1 KCTD7 TSBP1 SPART AVP TLCD5 MSRB3 FGD5 PSME3 SNX7 APBB1 TEX26 DAGLA MTIF2 ADAMTS9 MKLN1 CDHR2 TMEM266 PTGER4 SPON1 VSIG8 ITPRIP GOLT1A DGKZ USF3 HDAC10 CLIC3 BPIFB2 TRHR UBAP2 SCAND3 MYH6 ABCA2 MAL ATG14 DNAH17 QNG1 AMBRA1 NFIA ITPKA MED24 FGF12 CHRNB4 EXOC3L4 MRAS MAML2 RARA H3C12 MROH6 PARP14 SCUBE3 AKT1S1 GPSM1 PLEKHG5 CDC42EP3 PRKAG2 TBPL1 ZNF385A CSNK1A1 GLIS1 ANKRD44 CD244 FBXO36 SLC66A2 AOC2 TRIB1 BSN TMEM184A STAT3 MYCT1 SGF29 GRK5 SLC68A1 CRB3 PFKP CCDC33 EPB41L1 DOCK9 GNL1 PSTPIP1 FOXK2 CCDC146 OSBPL10 LBX2 IL17RD RGS14 NRL MIA3 DDR1 CFAP95 IL18 SERPINB2 ZNF219 CDADC1 ANKS1B RERE FUT6 CCDC112 TRAPPC9 SIGLEC15 ARHGAP12 TSNARE1 ARNT2 KCNQ1 JADE2 KDM4C LRP12 CAMTA1 ATP6V0E1 CLMP RTKN SH3TC1 PTCD1 WNT10B PHF12 SUN2 FREM1 ABCC2 MYL6B TMEM205 NEIL1 GLIPR2 PRRT1 SYT13 PITPNM3 PCDHA1 AHCYL2 SLC2A5 ARK2C TRERF1 RSU1 TOLLIP CLEC3B SNX31 PTPN18 ARID3A ADA LTBP3 POU6F2 PLAAT4 AMN TRMT44 VCAM1 EPPK1 ORAI1 CACNA1H PTPRO MINDY4 MYL3 RAI1 PWWP2B TAP1 ITPR3 TMEFF2 RPS6KA2 PPP1R26 SH2D6 EIF2B3 TTC22 SCARB1 KLF1 PDGFA PACS1 ANO6 OPCML CTSK TIAM2 ISCU MAB21L1 NR5A1 MAN1C1 RORA IRS1 HEBP2 LMX1B C1QL4 COL25A1 THBS1 CLNK ARPC2 TMEM115 MAP2K3 CX3CL1 NACC2 SUN1 BCL11A KLF11 CCDC81 GAL MDFI BANF2 EFCC1 CIMAP3 SAMD4A ACAT1 HOXA7 KCNMB2 TMPRSS9 VARS1 ANKRD11 FAM53B KRTAP5-9 GIMAP4 NFASC CYB561 CPEB3 FCMR ADAMTSL2 ADTRP SMAD5 CALN1 CASTOR1 SALL4 TEAD3 KCNK4 MAPK8IP3 CFAP92 PLEKHM3 ACP5 TNXB SKIDA1 PDZD7 ARRB1 ALX4 HIPK2 KIAA1614 FER1L5 SOX10 TRIM45 MOXD1 GUCY2D ADGRB2 SLC10A2 TNR SYN3 TBX1 HMGA1 CA13 LYPD6B BST2 SLC29A3 GRB10 IQCK RNF220 EFNA3 RSPH14 GHRHR MAP1LC3A LYN CLIP2 ARSJ RRAGD RGS10 CLEC1A CAB39 LRRN2 IL17RC CXXC5 LAT2 PARD3B SKAP1 NFIX BCO2 SPEG EPB41 STX18 FADS2 DLX4 FRY ALDH3B2 ERMAP ITIH1 GPR62 ATP2B2 PTCH2 KCMF1 ZNF860 SNRK SELPLG HDAC2 SIK3 DAPP1 TRIM72 HIC1 SLC7A14 ARHGEF28 GLIPR1L2 TRIM71 FGFBP1 LHX1 LPP PAK6 GLUD1 FGFBP2 AS3MT DISP2 USP2 ITCH CSF1R DDX50 OTULINL TRRAP ADPRM PCNX2 RNF157 GGT7 SLC39A8 GALR3 AMOTL2 MACROD1 BCAT1 CDC42EP1 MLLT6 FYCO1 ANKS3 ARHGAP45 CAND2 HS3ST3B1 GCNT2 ALOX15B HPN BTBD18 GPR31 SUSD2 AASS AP1B1 SMPD3 INTS9 NDRG2 HOXD9 SMURF1 ZBTB38 ZNF217 VPS37B PRKAR1B ZFAND2B KRT7 SMARCD1 PTPRB GRB7 GPS1 PRR5L HEYL REN LAT GCLM DRC12 NCKAP1L PLCH2 MBNL2 EPHA10 ESRP1 SCNN1A SLC45A4 LTBP2 TCF7L2 HPS3 PRKCI FRMPD2 FBXL19 KRT77 SLC16A3 SLITRK6 PC SLC12A8 PLEKHA5 TOX GAS7 PPEF2 SETD7 ALOX12 ITK CHADL ZIC4 CACNA2D3 PPP1R14A HJV CNTNAP1 ESRP2 ZMAT5 MLNR SAFB LZTS2 RBM33 LGR6 SLC9A3 KIRREL3 HOXA3 LAMA3 SIX2 RHEX NDN TMEM100 BTBD7 ATP2C1 VPS52 NIN RBPMS2 IQCE IL5RA TTC7A CYP26C1 CLASP1 JARID2 IRGC CRLF1 ATP6V0A4 FBXO17 LHPP ABCA4 HDAC4 NELFCD BCL9L KCNH2 ALKBH5 KCNQ2 UNCX PALM ARHGEF17 DOK4 TOGARAM2 SERPINB1 EXT1 UBALD1 CHRNA6 AIRE JPH3 ADORA2B SMIM3 PLCH1 WWTR1 VWA3A CDH23 GOLGA3 ADCY3 LMTK1 ZNFX1 PRPF40B TP53INP1 DZIP1L TRADD SEMA4B NUMA1 IQCH ZNF639 CDC42BPB CUL3 CYP26A1 ABR GNG12 COL7A1 RIPK4 ARHGEF10 PLD4 POU3F1 PLCB4 ATXN7L1 PLEKHO1 UPK3A XXYLT1 NAPB FITM1 DDIT4 TGFBR1 RNF144A PIM2 IFT38 NOSTRIN MMP14 LGALS1 SCUBE1 PRDM2 SERP2 CNTN5 TPCN2

Column: 13148_2024_1684_MOESM1_ESM.xlsx-Suppl5-DMR-CHILD-overlapping_genes
Genes (793): DHDDS GCNT2 CAND2 HPS4 HELZ2 UNKL SPRED2 SH3PXD2B STK32C LPO ELMO1 ZC3H12D ELOF1 SMYD4 ZNF423 CYP2W1 SLC2A9 STON2 CDC42EP1 PRRT4 ALDH1A2 AGPAT3 ABR SLFN12L STAB1 ACTN1 LRFN1 CNDP2 FBLN2 FADS2 OSBPL5 NPDC1 ADCY7 TGM5 MOSPD3 SERPINA1 FGR LYL1 PDE4D RUNX2 PROM1 TRIM27 NLGN2 HOOK2 PARVB OSCAR TANGO2 ANXA7 RHOH CBFA2T3 XRN1 CACNA1H SRC NYNRIN CRHBP ARHGAP23 MEIS1 KIF25 TRIM26 BIN3 MAEA CAVIN1 COQ8A VENTX MLLT1 PLEKHG4B DOK1 HK3 STX5 NME4 PLA2G3 CLN8 RIPOR2 NBEAL2 SSH1 ENG UNC13D JAML CDK6 REN TSNARE1 IQGAP2 AGXT ANKRD13D TPCN2 KCTD5 SH3BGRL3 CST7 EMP1 LENG8 RASGRF1 DNAH3 PLTP ABHD16B RASGEF1A SYNPO CPE SERPING1 PDIA6 NCOR2 AMPD3 ARHGAP27 TECR KRT7 CACNA1C CD7 P2RX1 TNS3 SRF TFDP1 MYLK3 IRF5 SLC40A1 EIF2B5 TYMP AZU1 AP3S1 STAT5A PRSS36 DAB2IP PRKAR1B SYNGR3 IGF2BP1 CHFR NPHP4 TRPM2 CACNB4 ZBTB16 SLC17A9 EVA1C SVBP TRIM2 ACSF3 CCNI2 S100P NES AHRR MTA1 SPART HAGHL NADSYN1 TGFBR1 VILL GPSM1 HIPK3 HGF PLEKHB1 TIMP2 PLAGL1 GFI1 MYO5C TSPAN16 PLOD3 FBP1 SLX4 INPP4B SYNGR1 RPS6KA2 PFKFB3 PXDN SLC22A8 MAP2K3 SQSTM1 SLC45A4 PDCD1 TOE1 ZNF697 CDH15 DMTN SRCAP AOAH JAG1 LRRFIP1 PKP2 ACADVL CABP4 TMEM184A SMCO4 CDH5 PIK3R1 LYPD8 SYNJ2 SOCS2 GDF3 PURA CAMTA1 ACTA2 MAP3K5 SLC7A8 DGKZ LGALS2 APLP2 INPP5E SKI ABAT RAB34 MAP4K4 TMEM25 CUX1 CACNA1B FSTL3 AOC1 CAMK1D TBCD B3GAT1 TMEM220 GRIN3B NDRG1 TEAD3 KLHDC4 S100A8 PRR5 AGTRAP HDAC4 PATJ CCL8 NDST1 ZC3H3 SLC3A2 MEGF6 MEPCE AGPAT2 MRTFA PSMB8 PLEC TLCD5 NR1I2 RAB11FIP1 TBATA LAMP3 MS4A3 TIAM2 CPD RPS9 ARHGEF3 VWF DEGS2 FAXDC2 NHERF2 ANKRD34A CHD7 MTURN GP9 ARHGAP25 HOXA9 ATP2B2 RNF217 CALN1 CAPN12 DOCK6 TET1 C1orf210 ALOX5 SMO PTPRN2 CORIN LMTK1 IKZF4 IL17C MBNL2 MAD1L1 EMILIN2 MYBPC1 N4BP3 CD3E CSF2 LAX1 SIK3 CXCR1 STK24 KDM4B CCDC57 TSPOAP1 SLC23A1 MXD3 TXK ABCB8 LST1 MPO TLCD3B ZNF687 AVP ACAD8 CHSY1 CLDN5 SPATA33 F2RL1 ARSJ MAP3K20 ARPP21 GALNT1 COL20A1 RAI1 DNASE1L3 TK1 DNMT3B PLK3 FCRL1 CNRIP1 CHST12 RIN2 FOXK2 GALE LCN2 INPP5D NTN3 IL17RE ULK1 GYPC ALKBH5 LFNG NR5A1 TFR2 NCBP3 IFI44L AHDC1 CD58 CTBP2 HIPK2 CLNK RASSF1 KCNJ5 DGKA TOM1L2 CD81 NDRG2 RBM47 AGO1 RAP1GAP2 TERT ADISSP PTPRE GPLD1 CTDSPL RPS6KA1 PLXNB1 GNG7 PEX14 FOXK1 ADGRG3 PLCB2 ZDHHC1 PRTN3 CHI3L2 NRG2 PLXNA1 USP2 TTLL8 KCNQ1 PRAM1 CASKIN2 TRAPPC9 HDAC9 ELFN1 TPM3 GSDMC EIPR1 SLPI YWHAG PRELID3A SCNN1D CLIP2 MSRB3 FOXO6 RBFOX3 CD247 ARRB1 FCGRT RRBP1 RAVER1 ITGAM INHBE ARHGEF7 ALX4 LDLRAD4 SRRT LGR6 BCAR3 PPP1R10 PNPLA2 RPTOR ZBTB38 CLU CSNK1E PILRA ASB2 C5AR1 TRIM13 TREM2 MAS1L TYROBP ASXL1 ATOH8 SH3TC1 CPNE6 EFNB2 CCDC9B TRPS1 EPOP MAP3K7CL SLC16A3 KIAA0513 SLC47A1 SPSB1 SORCS2 CD300LB IL21R MFAP4 SLC37A3 CRAT HRH1 SLCO3A1 MAN2A2 RASSF5 RRAGD FOLR3 SERPINB2 IPCEF1 AMN ILRUN TOP1MT ARHGAP45 RADIL TRADD TSPAN1 PHACTR4 BCL11B LSP1 NADK TNFRSF8 XXYLT1 EVL ALS2CL NUDT1 SIX2 GNGT2 ASPSCR1 TTLL7 ERI3 CLIP4 TNNT3 WDR1 NSMCE1 HEBP2 CD22 ITPRIP MICAL2 SLC26A8 L1CAM AMT ITM2C ADARB2 DIP2C COL16A1 SERPINB6 PEMT MAN1C1 RNASE3 GHDC GGT7 WDR43 FYB1 VAC14 RAB26 CSF3R ESPNL PDZK1IP1 KIAA1549L AMZ1 SLC49A4 SCRN1 SPPL2B C5AR2 ADCY9 GCLM SLC20A2 PCNX2 CD3G GRK2 PFKP KIF21B CUX2 KLHL25 SMIM14 SMARCA4 CHD4 CBX7 TREM1 PDGFB ARRDC1 SKAP1 NFIX TNS1 HIF3A CILP DUSP14 HYAL1 QTGAL KCNE1 CD3D SERPINB1 LPCAT1 PWWP2B ST6GALNAC1 PLCH1 EXTL1 PROKR1 FAM124B ZFYVE28 PRDM16 ELANE KLF2 CHD3 LTA GAS7 ZNF704 DYRK4 PITPNC1 SYNE1 LMNTD1 PANX1 SHC1 ARHGEF10 IQCE ITGAX TRAK1 RASA3 MGMT SEMA4C CDC42BPB SULT1C2 VMP1 B4GALNT1 AMPD2 RORC GATA2 SPIDR NRXN2 IFITM10 TSPAN31 LCK SLC49A3 VTI1A HLA-DPA1 RAB37 PBX1 PRR5L VIPR2 SPTBN2 CERK PLEKHJ1 EFNB1 BTBD17 PTPN6 FCMR FGD2 BLCAP IL17RC TDRP VOPP1 GRK5 COLGALT2 KCNAB2 KLF11 RNF212 CCND3 CD63 ATG4D ACTMAP NTHL1 RARA KIF13B ZG16B SKAP2 IGF2BP3 SLC2A5 RETN AVIL SLC10A1 ANTXR2 PRMT1 PODNL1 HEXB FBXL19 SLC6A12 BCL11A LARGE2 HUS1 TOM1L1 INPP5A TIPE1 PLEKHG5 RGMA RNF144A NOTCH4 DGKD CTNNBIP1 IL3 ABHD5 CLDN4 SCRIB FAM180B TELO2 RNF182 PITPNM2 IL16 CTSG ITK SLC43A2 MLST8 STARD13 SLC66A1 SH3GL1 NHSL2 ARL5C TMEM150B SH3BP4 PLCL2 ARHGEF17 SPAG6 CCR7 FLOT1 ERLIN1 USP44 NR1H3 SLC1A5 CHI3L1 ACTN3 D2HGDH PRKCA ITPR1 CD226 RCAN2 ALDH3B1 LAMA3 CALR PFN3 TGFB1 TSEN34 IL1R1 ROR2 ANXA2 CELSR3 GP5 RARG RXRA ALOX15B GPR62 ANKRD44 ZFYVE21 IFT54 ADAM28 MCF2L MGAT5B PTGFRN PLEKHA6 SERPINF1 NOD2 MAGI1 NFIC MGRN1 FAR2 DTX1 ARID3A SREK1 PARVG APOBEC3A FGF20 TCF7L2 KIF12 NHSL1 WDFY4 GPR35 RCAN3 YIF1A HNRNPH1 SH2D3C MARVELD2 MARVELD1 DHX30 BRD4 XRCC3 ZNF516 PNMA1 PCGF3 DOK3 ITPKB FBXL8 CTSB GALNT3 CD72 ZNF853 IQSEC2 ROBO4 TEF AIM2 CYB5R3 VPS37B CFAP36 ZMIZ1 HNRNPUL1 MARK2 CXXC5 CCDC102A CFD PIDD1 SIT1 PCNT SETD1A PNKD EFNA1 PRDM15 ZMIZ2 AIRE NFIA ZNFX1 NFATC2 LINGO3 FAM13A IL1B TBX1 ACOT11 OXT GSTP1 RTN4 TNFRSF19 ATP6V0A1 MGST1 ABLIM1 PHLDB2 GUCY2D MYL3 NKG7 ITIH1 ESR1 BCL2L1 CEBPE COL23A1 PRKCZ GABBR1 FPGS SYNGAP1 ZC3H12A MGAT5 CHST11 EBF4 RAB11FIP3 UBE2D2 EML1 NOTCH1 SBNO2 FBXL18 CACNA1I ARHGEF16 LTBP1 TCEANC2 STAC2 MRPL11 RGS10 RPH3AL ARF1 CDHR5 SERPINB9 SNX31 KBTBD11 GPRC5C S100A9 TNFSF13B LPAR3 FAM163A SPI1 ATP11A MAP4K2 LRP5 DENND3 JARID2 SPDEF PRKAG2 SORL1 SPOCD1 PLCH2 GPBP1L1 SRL ANP32E ESM1 SPNS2 TENT5A IFFO2 MZB1 MAN1A1 SLC9D1 CTBP1 ZBTB7A

Column: 13148_2024_1684_MOESM1_ESM.xlsx-Suppl8-References-HGNC_Gene_Symbol
Genes (128): MRAS IL17REL TNIK DCAF12 WNT7B ARL15 VAV2 NT5C2 KIF3C PEPD RASGRP1 NACAD TSKU CRYBA2 MLLT3 RBM20 SLC39A8 PTCD1 TNS1 IRAK1BP1 NHSL1 IGF2BP1 GDF7 CCDC92 IKZF2 GLI2 DLEU7 CPA1 USP44 GRB14 ATXN10 DNMT3A CACNA2D3 HLA-G PARD3B AMZ1 TCF3 TCF7L2 KCNQ1 ZFPM1 RPTOR AP1B1 PLEKHM3 ADA ANO6 GLIS3 ZZEF1 WWTR1 FAM89B KDM4B SLC41A1 IFT38 ANK1 ETV6 RORA PPP2R2B PDZRN4 TRIB1 TPCN2 FYN FXYD2 SLC12A8 GLI3 BCL2 ZBTB38 PITPNC1 TRIM59 SLCO4A1 SNX29 JAZF1 SND1 ENPP3 MYO5C CDK2AP1 ZMIZ1 RAI1 FGFR3 SCD5 THBS1 NHSL3 MC4R LRRN2 STAT3 UBAP2 ETS1 ZBTB20 TOM1 ECT2L ERAP1 CLEC14A CPEB3 CCHCR1 IPO9 CDKN2C XYLT1 MAD1L1 NAV1 RUNX3 TTN SGIP1 JARID2 FGF6 GRB10 TNIP1 ARAP1 PCGF3 PTH1R TP53INP1 HOXC4 ZFHX3 HNF1B LTBP3 FOXK1 FADS2 AMN CMIP TRHR SPG7 HTT GPSM1 TRAF3 KLHDC4 RGMA POU5F1 FOXP1 HDAC9 SKI SRGAP2
